Paper: PMC7992074
Source: Rummagene, which extracts columns of genes from supplementary tables. Genes are given as human symbols even where the study used another organism, and not in the table's order.

Column: mmc1.docx-6-CD4
Genes (73): ZNF568, ZBTB38, NELL2, LAPTM4B, PTCH1, PTPRM, ACP6, HPGD, PIGY, ZSCAN18, PSD, LRIG1, NR4A1, PLAG1, FSBP, RCBTB2, ZNF117, ADA, CA5B, ADCY4, PACSIN1, ZNF208, DUSP10, CHAF1A, PEAK1, TRAP1, ZNF266, ARRDC4, ADCY3, ADAM23, APP, DDX3Y, ZNF23, MMP24-AS1-EDEM2, RESF1, CENPO, NAPRT, CEP131, TPCN2, ZNF329, ZNRF1, TET3, PPIF, ZNF737, SOX4, JUN, TMEM71, RHOB, FCGBP, PRR29, MAPK11, ZFP82, NACC2, SPEF2, VSIG1, RALGPS1, CAPN5, OBI1, PUS7, SLC40A1, RIC3, NPHP4, CDC14B, SLC26A1, SLC19A1, TXLNG, IL7R, GPSM1, ZNF626, TMEM45B, TMEM116, ACSL6, MCM2

Column: mmc1.docx-6-CD8
Genes (76): HNRNPLL, NFKBIB, KLF6, CTSC, EOMES, GRAMD4, PALM2AKAP2, CTNNA1, EPSTI1, SAMD3, JPT1, MAPK11, FANCI, MX1, MYO1C, PDE1B, GFOD1, HERC5, CMC1, SLC1A5, SH2D1A, PARP9, KLF10, TREX1, EZH2, MCM4, TP53INP1, GZMA, TRAF4, IFI44, ANXA2, LAP3, MT2A, SMC4, OAS3, FAS, CIITA, ISG15, INTS7, CD38, MCOLN2, ABI3, YWHAH, RAP1GAP2, IFI35, CLIC1, JAK2, HLA-DRA, CDCA7, PPIF, IFI6, TIGIT, LY6E, SCD, CHAF1A, LAG3, CMPK2, FBXO6, B4GALT5, IFI16, OASL, HLA-DRB1, TYMP, RSAD2, USP18, IFIH1, ACTA1, APOBEC3D, CCR5, DDX60, EIF2AK2, SUSD1, LGALS9, ARPC5L, PLSCR1, HLA-DQB1

Column: mmc1.docx-6-CD8_1
Genes (78): MAPK7, RILPL2, BCL2L1, SLC38A5, MT1F, UBE2L6, NPHP4, ZBP1, ADA, NFKBID, STAT1, SMS, GCH1, DDX60L, MARK4, KIAA0930, SCLT1, CD74, ATP1A3, CARD16, DPP3, IKZF3, MIS18BP1, USB1, EBP, SH3BP2, TDRD7, FANCA, HEG1, DTX3L, NAPRT, PDPR, REC8, MYD88, IFITM2, GALM, BST2, SLC6A6, EIF4G3, STAT2, PARP12, SP100, HSH2D, TUBB, PGAM4, SQOR, DNAJA1, WSB2, APOL6, POMP, PARP14, HYPK, GEN1, ADGRE5, PSME2, CASP1, CYCS, NABP2, ACOT9, LMNB1, HELZ2, APOBEC3F, ITGAL, NMI, TRIM25, EIF4E3, TAF1B, STMN1, MRPL14, POTEM, CISD3, CASP3, PTPN7, TIMELESS, IGHMBP2, ATP1B3, OPTN, PDXP

Column: mmc1.docx-6-CD8_2
Genes (79): ASF1A, TTLL3, ZNFX1, RPS6KA1, NOD1, PFN1, POLE, RTF1, COMMD4, HSP90AA1, NPIPB12, PSMD14, FERMT3, PSMA6, MAP4K1, SLC25A37, IFITM1, MTHFD1, ADAR, PCYOX1, ACSL5, PSMC3, RNF31, ST13, TAB2, YARS1, GYS1, KIF1C, HAUS1, TMEM106B, RNF213, ZDHHC2, MCM5, DNAJB11, BBS2, PML, PSMA4, IRF9, NAP1L1, GSR, ST3GAL1, MEA1, STIMATE, MRPL54, DDX39A, SMC6, ITPKB, ARPC2, GBA2, NPIPB3, HSDL1, IPPK, PSMD8, PABPC1, PPP5C, IFT25, SNF8, FANCG, TRAF2, PHF11, PPP2R3C, ELMO2, PSMB3, SRSF8, SMPD3, MRPL28, SRPK1, COQ8A, UFL1, DGCR2, COX5A, SKI, CCZ1B, DCLRE1C, PSMC4, GAPDH, WDR76, SNAP29, ACTB

Column: mmc1.docx-6-CD8_3
Genes (72): EEIG1, MAPK8, GSTM2, AKTIP, CTSF, CBX7, ANKRD46, RECK, PLXNA1, ACSL6, TGFBR2, ABLIM1, DMXL2, CUX1, ZNF813, SELENOM, MLXIP, CCDC88A, SLC12A6, AGRN, RETREG1, A1BG, PDE3B, PDE7A, S1PR1, CAMK4, ENGASE, TPM2, AKT3, SORL1, ESYT2, CNST, SUPT3H, TBL1X, ZDBF2, HPCAL1, FOXP1, RPS23, ARRDC3, ISYNA1, ZNF609, TSTD1, CPQ, RAB39B, SCPEP1, MPP7, SAMD1, CEP170, SLC26A11, RPS5, ALKBH7, GRAMD1A, EIF2D, PHF7, ACVR1B, ABCD2, ERC1, ZNF550, SATB1, BEX4, TRIM66, SVIP, THRA, EIF3E, UXT, RAB3IP, TMEM38B, MTERF4, PBX3, EFEMP2, RPL5, APBB1

Column: mmc1.docx-6-CD8_4
Genes (73): TEKTIP1, MYO15B, RCAN3, ASPH, KLF7, TANC2, SNED1, ZIK1, EML5, USP53, ZNF395, VSIG1, SH3PXD2A, ZNF844, OBSCN, MAML2, SETD1B, NSG1, PLD6, LMO7, ZBTB18, KCNQ1, LINGO3, INF2, VASH1, PKIA, SLC9A3, SHANK1, LZTS3, RALGPS2, PLAG1, DPEP2, IGF1R, KCNQ5, NR3C2, KCNC4, ZNF154, GABBR1, NELL2, CNKSR2, IL7R, SESN3, TFAP4, IRS1, ZSCAN18, TRABD2A, AMIGO1, RAB43, ACACB, HABP4, ITGA6, PCSK5, FAM216A, ROBO3, AXIN2, LMTK3, MFGE8, ERFL, ADAMTS10, RNF130, MEGF6, HIPK2, ARHGAP5, GCNT4, BACH2, FER, DUSP16, SVIL, MXI1, IL24, CEP68, LEF1, NBEA

Column: mmc1.docx-6-CD8_5
Genes (7): IRS2, ROBO1, SSBP2, APP, FCGBP, CDH23, SLC22A17

Column: mmc1.docx-7-Gene_ID
Genes (50): LAG3, ALKBH7, FOXP1, SESN3, BEX4, ADA, APP, SRSF8, ACSL6, ZSCAN18, HLA-DRA, PLAG1, TRABD2A, TIGIT, SATB1, RCAN3, CHAF1A, HLA-DRB1, GAPDH, PPIF, IL7R, NAPRT, RNF213, PABPC1, CAMK4, EOMES, VSIG1, CMC1, NELL2, JUN, PSMB3, ANXA2, CTSC, GZMA, CD74, SH2D1A, HLA-DQB1, EIF3E, ST13, NPHP4, IFI16, PTPN7, MAPK11, CLIC1, NAP1L1, FCGBP, LEF1, SAMD3, SLC40A1, ABI3
